Source: Rummagene, which extracts columns of genes from supplementary tables. Genes are given as human symbols even where the study used another organism, and not in the table's order.

Genes (5): SERPINB6 SERPINB1 SERPINA4 SERPINB5 PI3
Column: membranes-14-00244.nxml-Table_1-Polymer; membranes-14-00244.nxml-Table_2-Codes

Paper: PMC11596149
